Source: Rummagene, which extracts columns of genes from supplementary tables. Genes are given as human symbols even where the study used another organism, and not in the table's order.

Genes (27): ACP5, RBCK1, MVK, ADAM17, OTULIN, CARD14, AP1S3, LPIN2, RELA, NLRP3, ADGRE2, NFKB1, NOD1, MEFV, IL36RN, PSMB8, PSTPIP1, TNFRSF1A, TNFAIP3, STING1, WDR1, ADA2, NLRP12, NLRC4, CEBPE, IL1RN, SLC29A3
Column: fimmu-10-02448.nxml--Gene_Locus
Caption: covered in this review classified according to the major pathogenic mechanism are listed in **Table 1**  Classification of autoinflammatory diseases based on the major pathogenic mechanismMEFVTNFRSF1AMVKNLRP3NLRC4PSTPIP1IL1RNLPIN2NLRC1WDR1CEBPENOD2/CARD15NLRP12OTULINTNFAIP3HOIL1CARD14NFKB1RELAADAM17PSMB8TMEM173TREX1 SAMHD1 TMEM173TREX1, RNASEH2A, RNASEH2B, RNASEH2C and SAMHD1ADAR1 IFIH1 and DDX58ACP5IFIH1 and DDX58CECR1IL36RNSLC29A3PLCγ2ADGRE2AP1S3IL10RA, IL10RB and IL10

Paper: PMC6828938
